Source: Rummagene, which extracts columns of genes from supplementary tables. Genes are given as human symbols even where the study used another organism, and not in the table's order.

Genes (34): EMP3, TIMM23B, TMEM107, SORBS1, ZMYND8, SERPINB6, PTPRF, RBM45, ATG12, SPIN1, SIPA1L3, NSG1, PCDHA12, BBS4, PRRC2B, DDIT4L, CNTN3, SECISBP2, BASP1, GRIPAP1, FGFRL1, SDHAF1, DLL4, SH3GLB2, MATN3, TPR, UBXN7, RFX8, SLC5A3, OST4, OCIAD2, ZNF17, CMTM4, CSRNP3
Column: Table_1.XLS-S1_2_AD_MS_AMPAD_Ref_Lists-Unnamed_141
Caption: or High vs. Normal were combined as the DEGs for that brain region (see **Supplementary Table 1**)  Click here for additional data file

Genes (33): WSCD1, IQSEC3, AGBL4, NDRG3, NTM, TTC3, IGFN1, SH2D5, FCGR3B, SOX9, STS, ST6GALNAC3, MLKL, DEK, HVCN1, TNIP2, KCNQ3, PAIP2, ANKRD17, PCDHA13, MAFF, SPHKAP, CMSS1, GIMAP2, DLG3, RHBDD2, PER1, GLIS3, PRR13, DGKE, XYLT2, FMNL2, NT5DC1
Column: Table_1.XLS-S1_2_AD_MS_AMPAD_Ref_Lists-Unnamed_142
Caption: or High vs. Normal were combined as the DEGs for that brain region (see **Supplementary Table 1**)  Click here for additional data file

Genes (33): YY1, PA2G4, GPR137C, LYNX1, FRMPD2, EPHB4, AP1S3, GALNT2, TREM2, STXBP1, CTCF, ANO6, SPAG9, KCNA4, TARBP1, SCAMP1, PCDHA2, SAMD11, BMPR2, YPEL4, HMGN2, GEM, GABPB2, KIAA0753, CHURC1, MEPCE, COMMD7, SYDE1, GTF2I, ANP32A, CMTM4, MUC1, UGCG
Column: Table_1.XLS-S1_2_AD_MS_AMPAD_Ref_Lists-Unnamed_143
Caption: or High vs. Normal were combined as the DEGs for that brain region (see **Supplementary Table 1**)  Click here for additional data file

Genes (33): IPCEF1, CNOT1, OSGIN2, RC3H1, ITGB1BP1, PTPN5, APBB3, NEFM, NDN, SNX27, ABCA6, CFAP210, TIA1, ATG12, PLCB1, SLC12A2, WBP1L, AZIN2, STON2, CX3CL1, YLPM1, EIF5A, GIPR, CCPG1, NIT1, TM4SF18, FPGS, NEBL, MRPL50, HIGD2A, EIF5B, PCDHA3, RYR2
Column: Table_1.XLS-S1_2_AD_MS_AMPAD_Ref_Lists-Unnamed_144
Caption: or High vs. Normal were combined as the DEGs for that brain region (see **Supplementary Table 1**)  Click here for additional data file

Genes (31): HAPLN1, SLC25A51, BNC2, KCNB2, PTP4A2, VGF, ARHGEF3, TBC1D24, LMO4, CXXC5, ABCB8, KLF15, ANKRD10, RGS4, CTCF, DLG2, IL10RA, HABP4, PLN, DCAF5, HACL1, CEP164, TTC33, PLTP, FYN, TM7SF2, MEF2C, PCDHA4, TRAP1, FARSB, KIF3A
Column: Table_1.XLS-S1_2_AD_MS_AMPAD_Ref_Lists-Unnamed_145
Caption: or High vs. Normal were combined as the DEGs for that brain region (see **Supplementary Table 1**)  Click here for additional data file

Genes (33): RPRD1A, CCNA2, FYRD1, CBS, NRXN3, TDRKH, PCDHA5, FBXO15, RNF187, TMEM165, PTP4A2, FAM131A, PACSIN1, ANKRD36B, ZSCAN18, MECR, DCAF16, SLC25A36, FAM107B, EGFR, PLCB4, PA2G4, TFCP2, IQGAP1, PRKCI, PNP, EXOC8, HMGCR, CHSY1, AMPH, MYO19, GBP2, NELL1
Column: Table_1.XLS-S1_2_AD_MS_AMPAD_Ref_Lists-Unnamed_146
Caption: or High vs. Normal were combined as the DEGs for that brain region (see **Supplementary Table 1**)  Click here for additional data file

Genes (30): ADM, KCNA2, RABEP1, TRIM37, PLEKHB1, HAPLN1, ZNF365, RAP2A, AHI1, VGF, MDK, FXYD7, KATNB1, ADORA2A, CAMKK2, RHOU, RAMP1, ANKRD18A, CHST6, ITGB4, CBS, IDNK, EGFR, KLHL11, EPS8, PCDHA6, GATC, ATP6V1E1, FOXC1, TTC21A
Column: Table_1.XLS-S1_2_AD_MS_AMPAD_Ref_Lists-Unnamed_147
Caption: or High vs. Normal were combined as the DEGs for that brain region (see **Supplementary Table 1**)  Click here for additional data file

Genes (32): ARF1, PCDHA7, NIPSNAP1, ZFYVE9, RAB3A, ZDHHC23, NDE1, RAB14, PRMT7, CEP68, ENAH, CCDC191, CD44, DNAH1, NLK, ZNF699, ADORA2A, FGF12, ITPKB, LRRC25, MARCKS, CAMKK2, SYT12, FLNA, SLC25A16, NDUFA13, ANTXR1, PELI1, AURKAIP1, ZNF148, NBPF10, GAREM2
Column: Table_1.XLS-S1_2_AD_MS_AMPAD_Ref_Lists-Unnamed_148
Caption: or High vs. Normal were combined as the DEGs for that brain region (see **Supplementary Table 1**)  Click here for additional data file

Genes (30): SOX9, RNF19B, SNX10, PPIG, DYNC2LI1, PCDHA8, LYRM7, G3BP2, MAP2, GABRB3, NPAS3, BCL11B, MFN1, ENTPD3, MPPED2, CFI, SGK1, TUBA4A, ITGA6, AK4, RIMKLA, SYNJ1, FGF12, IMMT, SNRNP35, HOOK2, EID2B, FOXN3, CNTNAP4, MAP4K4
Column: Table_1.XLS-S1_2_AD_MS_AMPAD_Ref_Lists-Unnamed_149
Caption: or High vs. Normal were combined as the DEGs for that brain region (see **Supplementary Table 1**)  Click here for additional data file

Genes (32): HOMER3, ADCYAP1, PCDHA9, VTI1A, UBL5, PPP2R2B, KPNA3, MKLN1, CLDN15, ZSCAN1, CPNE3, KCNJ9, TMC4, CNR1, SLC9A8, BEAN1, GLG1, RIN2, LTBP3, NDE1, KIF5B, NRXN3, USP34, NUPR1, SOWAHB, MLLT11, EXOSC1, PLEKHA4, PITPNM3, PNPLA6, SRPK2, GCNT4
Column: Table_1.XLS-S1_2_AD_MS_AMPAD_Ref_Lists-Unnamed_150
Caption: or High vs. Normal were combined as the DEGs for that brain region (see **Supplementary Table 1**)  Click here for additional data file

Genes (33): GTF3C4, RAB14, BCKDK, RPH3A, ATG9B, CAB39L, TEAD2, SCN2A, AZI2, FBXL2, GABRA4, PRKX, MTERF2, FAAP100, GABRG2, STAG1, ANKRD30B, RAC2, PSPH, ACTN2, SLC25A48, PRKCH, ZNF148, CHN1, GZF1, FLRT2, PCDHAC1, DCUN1D1, ZNF550, TTC39B, CDK2AP1, GPR83, FBLL1
Column: Table_1.XLS-S1_2_AD_MS_AMPAD_Ref_Lists-Unnamed_151
Caption: or High vs. Normal were combined as the DEGs for that brain region (see **Supplementary Table 1**)  Click here for additional data file

Genes (32): DYNC1LI1, DENR, FOXN3, VEZF1, RABEPK, PCDHAC2, CDKN2D, KANSL1, G3BP1, PORCN, MMRN2, KCNIP4, RABGAP1L, ZNF670, ROBO2, ATG12, APBB3, FKBP11, SLC6A17, OPALIN, PRR36, CHRM3, RBM39, HSPBAP1, DNAJC30, SPACA9, SLC1A2, SLC39A1, CHST6, ZNF420, TLR7, BBS7
Column: Table_1.XLS-S1_2_AD_MS_AMPAD_Ref_Lists-Unnamed_152
Caption: or High vs. Normal were combined as the DEGs for that brain region (see **Supplementary Table 1**)  Click here for additional data file

Genes (33): C3AR1, SUB1, PLEKHB2, CREB3L1, GPRASP1, UNC13C, CCAR1, FLII, BRD2, LSM8, LRRC39, SLC39A12, OPA1, DYNC2LI1, PIGQ, ABHD2, FZD7, FBXO45, TUBB3, ILK, ZHX1, CTPS2, TRIM47, POLD1, MPHOSPH8, CNTNAP2, NEXN, KCNF1, EIF5A2, PCBP2, CANX, MXRA7, TAF1D
Column: Table_1.XLS-S1_2_AD_MS_AMPAD_Ref_Lists-Unnamed_153
Caption: or High vs. Normal were combined as the DEGs for that brain region (see **Supplementary Table 1**)  Click here for additional data file

Genes (33): FAM76A, ECHDC1, TMPPE, NDUFA11, ARK2C, CDA, TBC1D14, SLC27A6, RERE, SRSF11, AZIN2, SPATA6, PCYOX1L, GLTP, CAMTA1, BCL6, HOMER3, SERF1A, CNTNAP2, TAF4, TRIM33, NME1, CEP112, GPR158, CGNL1, MAL2, CFL2, WBP2, IMMP2L, PDE10A, USP31, C2CD2L, OPHN1
Column: Table_1.XLS-S1_2_AD_MS_AMPAD_Ref_Lists-Unnamed_154
Caption: or High vs. Normal were combined as the DEGs for that brain region (see **Supplementary Table 1**)  Click here for additional data file

Genes (33): RRAGB, HSD17B1, FLYWCH2, ANKRD30B, THOC7, ZNF217, PSPC1, POLL, SLC25A22, LDLRAD3, GALR1, FBXO11, EHD2, ARK2C, SHC3, PLEKHB2, SERF1B, SZRD1, ZYG11B, CMTM5, TCF4, NME7, LRRC14, CACNA1B, KANSL1, PPP3CA, SIRPB2, FZD1, MADCAM1, DLG5, CDO1, RTN1, NRN1
Column: Table_1.XLS-S1_2_AD_MS_AMPAD_Ref_Lists-Unnamed_155
Caption: or High vs. Normal were combined as the DEGs for that brain region (see **Supplementary Table 1**)  Click here for additional data file

Genes (33): ASAP2, IL4R, PCSK1, MAPK10, POLD1, NDUFA8, DTNA, DDX39A, RREB1, FAM161B, NUAK1, TOMM5, POU3F3, KLHL22, MIB1, INO80D, TACR1, CSF1, GABRB3, AP4B1, TUBB2A, TNNI3K, SCN3B, GABRA2, NMNAT2, TMEM223, AGAP1, ICA1, PRDX5, RGS4, BDH2, INPPL1, HSPH1
Column: Table_1.XLS-S1_2_AD_MS_AMPAD_Ref_Lists-Unnamed_156
Caption: or High vs. Normal were combined as the DEGs for that brain region (see **Supplementary Table 1**)  Click here for additional data file

Genes (32): NELL2, AGAP1, DAZAP2, HTR1A, MAL2, NXPH1, HSD11B2, WNK1, CHML, FOXRED1, DHDDS, C4B, TAC1, ZNF354C, MFAP3, CREB3L1, PLOD2, CD44, TAF4, PHYHIP, LRPPRC, NFAT5, EMILIN1, MAFK, ASNS, RAB36, SLC25A11, DDR1, GTF2I, PRPF4, CCRL2, OGDHL
Column: Table_1.XLS-S1_2_AD_MS_AMPAD_Ref_Lists-Unnamed_157
Caption: or High vs. Normal were combined as the DEGs for that brain region (see **Supplementary Table 1**)  Click here for additional data file

Genes (33): DUSP3, SLC4A4, TTC19, NRIP3, SLC12A7, GSTA4, PPP1R18, CREBBP, AGK, KDM2A, ARK2C, RUFY1, LYZ, RUFY3, SH2D5, PPEF1, SLC26A2, ARL5A, PSMA5, HELLS, SGSM2, CXCR4, HAPLN1, AIDA, ANKRD45, LRFN5, TCERG1, CAT, KCNJ8, TRIM45, NAP1L2, NUDT21, GNB5
Column: Table_1.XLS-S1_2_AD_MS_AMPAD_Ref_Lists-Unnamed_158
Caption: or High vs. Normal were combined as the DEGs for that brain region (see **Supplementary Table 1**)  Click here for additional data file

Genes (33): USP33, RBPJ, BLTP1, HR, KCNQ3, LRIG1, CAPN3, CASD1, DDIT4, GPHRB, ACTG1, RASGRF2, SLC25A16, GPX3, PPTC7, YPEL4, ADCYAP1, ATP6V1H, AGBL4, PCDH7, CMIP, CHCHD7, FLI1, CHST14, GABRA1, HOGA1, CARD6, DIDO1, CASP4, ATP6V0A1, RICTOR, SESTD1, SETD1A
Column: Table_1.XLS-S1_2_AD_MS_AMPAD_Ref_Lists-Unnamed_159
Caption: or High vs. Normal were combined as the DEGs for that brain region (see **Supplementary Table 1**)  Click here for additional data file

Genes (32): AQP4, TM2D3, CLPTM1, NAP1L5, USF2, NUCB1, FYRD1, SLC15A5, TAF1D, UGCG, WIZ, SEH1L, CAMK2D, SLC43A3, TMED5, NAV1, DUS2, TDRD3, EPHA6, ARHGDIA, HCFC1, RAB14, HOPX, MPHOSPH8, CLEC2L, SYT5, RAP2B, PLCD3, HYCC2, PLEKHA4, IER5, PAK4
Column: Table_1.XLS-S1_2_AD_MS_AMPAD_Ref_Lists-Unnamed_160
Caption: or High vs. Normal were combined as the DEGs for that brain region (see **Supplementary Table 1**)  Click here for additional data file

Genes (32): ZMYND8, ATN1, RPL37A, PDLIM5, ST6GALNAC5, RAB2B, PPIA, ITGA5, GOLM1, EME2, PPP2R2D, AQP9, HADH, DNAJB14, KIF17, SLC25A11, INTS6L, PPP1R15B, MAPK8, TERF1, ATP1B1, IL18, CCT6A, ATP2A2, LSM11, CYP2C8, TOM1L1, ICA1L, MTUS1, ARMC1, PCSK1, ACTR10
Column: Table_1.XLS-S1_2_AD_MS_AMPAD_Ref_Lists-Unnamed_161
Caption: or High vs. Normal were combined as the DEGs for that brain region (see **Supplementary Table 1**)  Click here for additional data file

Genes (33): GULP1, GTF2I, TMED2, NMRAL1, BDP1, ARHGAP9, ADAMTSL3, RBFA, BTBD2, ADAM11, MAFF, MSN, JAKMIP1, NSF, DUS4L, SCG3, MAP3K7, LRPPRC, RPH3A, ZNF780B, PRCP, DDX21, SASH1, PEG3, NPTXR, PLA2G4A, CALM1, ACIN1, MYL6B, CEP68, STX1A, AGK, TNNI3K
Column: Table_1.XLS-S1_2_AD_MS_AMPAD_Ref_Lists-Unnamed_162
Caption: or High vs. Normal were combined as the DEGs for that brain region (see **Supplementary Table 1**)  Click here for additional data file

Genes (33): KCTD12, SMC2, PTPRF, ASH1L, FAM167B, DHRS11, NAV1, CD9, PARM1, SEC14L1, NAP1L3, CXCR4, COX7B, MRPL55, GNB1, MFF, CREBBP, ZNF510, N4BP2L1, ITGB8, SLC25A11, PAM, ACAD9, FAM181B, SHROOM1, HDAC9, AGBL4, CEP350, CMTM4, LMBRD2, ACTG1, TEAD3, OSBPL9
Column: Table_1.XLS-S1_2_AD_MS_AMPAD_Ref_Lists-Unnamed_163
Caption: or High vs. Normal were combined as the DEGs for that brain region (see **Supplementary Table 1**)  Click here for additional data file

Genes (32): ELP2, GOLM1, MDK, SCAMP2, NXPH3, NCOA1, PCDHAC2, RFX3, BMPR1A, PI16, TMOD2, DLGAP2, AKT1, BCAS3, BPTF, GSR, SNAP25, MRPL28, RNF128, UBE2QL1, ESAM, MCL1, DCAF16, LSM12, COG3, GGNBP2, SASH1, SMYD2, SCAI, MPDZ, SESTD1, MBP
Column: Table_1.XLS-S1_2_AD_MS_AMPAD_Ref_Lists-Unnamed_164
Caption: or High vs. Normal were combined as the DEGs for that brain region (see **Supplementary Table 1**)  Click here for additional data file

Genes (33): RIMS1, FAT4, GABRA5, UIMC1, COA3, GABRA2, DPYSL4, MAML2, UBE2V2, CIT, THBS3, RGS7, SKIC8, ABL1, NUCB1, CREB3L1, ACAD9, NRXN1, REEP1, KCNF1, POLR2A, CAMTA1, FAM111A, ZNF532, ADCY8, DDIT4L, NFAT5, CCAR1, SST, DOK6, FCER1G, CCK, SNRPN
Column: Table_1.XLS-S1_2_AD_MS_AMPAD_Ref_Lists-Unnamed_165
Caption: or High vs. Normal were combined as the DEGs for that brain region (see **Supplementary Table 1**)  Click here for additional data file

Genes (32): LTF, NUCKS1, GLI2, PELI3, GPR37L1, BMPR1B, ALG6, LCMT1, SEMA4D, SMAP1, ZC3H15, SP1, MAL2, NCOA1, METTL6, ACSL5, SNURF, GPR22, SH3GL2, NMNAT2, NKX6-1, FER1L5, MAPK1, DDX21, PPP1R15B, DBT, HIGD2A, SPEF1, GRIA1, ELP2, STOX2, MICALL1
Column: Table_1.XLS-S1_2_AD_MS_AMPAD_Ref_Lists-Unnamed_166
Caption: or High vs. Normal were combined as the DEGs for that brain region (see **Supplementary Table 1**)  Click here for additional data file

Genes (31): GLG1, ANKIB1, ADD1, TIMM23B, ZHX1, BUB3, MS4A4A, BEND5, NEK7, AHNAK, GLUL, NRSN2, ZWILCH, GNG4, SIGLEC1, N4BP2, RND2, DHDDS, THUMPD3, PER1, NRN1, YPEL5, CYP39A1, DICER1, AP3B2, KHDRBS1, SMTN, SCAMP1, DPP6, RPL37A, ACP2
Column: Table_1.XLS-S1_2_AD_MS_AMPAD_Ref_Lists-Unnamed_167
Caption: or High vs. Normal were combined as the DEGs for that brain region (see **Supplementary Table 1**)  Click here for additional data file

Genes (33): SLC39A11, PSD3, MAPRE1, CCDC160, SP1, NTM, LCN6, CAP2, SERPINF1, PRCD, PDIA6, NRXN1, TDRKH, NAA20, CDK6, TRIM54, HPCAL4, ACSL6, HSPA4, DLG2, FAP, NEFH, SYCE1, FYRD1, TTC31, ADIPOR2, BSN, RNF111, TBC1D9, YY1, CTCF, METTL22, SAMD4A
Column: Table_1.XLS-S1_2_AD_MS_AMPAD_Ref_Lists-Unnamed_168
Caption: or High vs. Normal were combined as the DEGs for that brain region (see **Supplementary Table 1**)  Click here for additional data file

Genes (32): INCENP, RAB37, AQP4, TMEM183A, SLC16A14, PRKCG, SYN2, SLC39A3, PHLPP1, RABGGTA, CHRNB2, ELP2, TSFM, KIF3A, WBP1L, SLC22A17, PHACTR2, ABHD4, SLC35F1, ANLN, ABCC2, MTERF2, C5, GNG3, ANKRD17, INSM2, EIF3C, COPZ2, SLC16A9, COL14A1, RAD21, WASF1
Column: Table_1.XLS-S1_2_AD_MS_AMPAD_Ref_Lists-Unnamed_169
Caption: or High vs. Normal were combined as the DEGs for that brain region (see **Supplementary Table 1**)  Click here for additional data file

Genes (32): SNRPN, COA3, GAD1, FXYD6, TTLL1, KIF3C, IMPDH2, PRPF38B, PSMB2, MADCAM1, PADI2, ZMYND12, ZBTB38, POLL, NRGN, SRRM2, ZFP91, TRPC1, ASTN1, DCLK1, ARL5A, EIF5, GABRG2, CD22, NEK7, ALDH6A1, PTP4A2, EIF3CL, SSC5D, COL5A3, EHD2, MAP4
Column: Table_1.XLS-S1_2_AD_MS_AMPAD_Ref_Lists-Unnamed_170
Caption: or High vs. Normal were combined as the DEGs for that brain region (see **Supplementary Table 1**)  Click here for additional data file

Genes (31): DICER1, RAPGEF2, ARL6IP6, DNAJB14, ENTPD3, TRIM66, RAMP1, COL11A2, SEMA4A, TMEM178B, ADIPOR2, SLC17A7, PCMTD1, BZW2, ARHGAP42, EHMT1, S100A9, SPRYD3, ATRX, AEBP1, ETV1, CBS, MAPK8, RNF14, SPIN1, GPR155, ACOT4, EPHA3, CEP350, PSAT1, JADE2
Column: Table_1.XLS-S1_2_AD_MS_AMPAD_Ref_Lists-Unnamed_171
Caption: or High vs. Normal were combined as the DEGs for that brain region (see **Supplementary Table 1**)  Click here for additional data file

Genes (32): S100B, NKX6-3, PHLPP1, EPHA4, NAP1L5, ITPR3, SPIRE1, YY1, NTM, BEX2, VIPAS39, HPCAL1, PCBP4, BPTF, SOX9, ELMOD1, LNP1, CNR1, UBE2R2, BCAR3, NRIP3, EPHB4, TPRG1L, SYNE1, CEP112, COL26A1, FUT9, JUND, RSPH3, GRIN2A, RBP4, ADORA2A
Column: Table_1.XLS-S1_2_AD_MS_AMPAD_Ref_Lists-Unnamed_172
Caption: or High vs. Normal were combined as the DEGs for that brain region (see **Supplementary Table 1**)  Click here for additional data file

Genes (32): GTF2H3, SYNE2, CRMP1, PTPN5, SLC25A30, BBX, RBPMS2, SLBP, TMED5, PDK3, MTMR4, DNAJC10, DCLK1, CH25H, HOOK2, CHCHD6, CCAR1, HIPK1, FNDC10, PEX11A, SPAG9, TRIM32, CKMT1B, CMTM4, SLC44A5, PRCD, TUBG2, MAX, PEG3, STK31, RPS6KB1, ZNF420
Column: Table_1.XLS-S1_2_AD_MS_AMPAD_Ref_Lists-Unnamed_173
Caption: or High vs. Normal were combined as the DEGs for that brain region (see **Supplementary Table 1**)  Click here for additional data file

Genes (33): CGREF1, SGIP1, SHPRH, MYEF2, CXCL2, CPNE3, WDR75, BEND5, KCNJ3, SET, FAM167B, DNAJC30, CCDC85A, ANKRD36B, MRPS6, OGFRL1, NDE1, COQ4, PRR29, TULP4, GABPB2, SYN3, TBC1D24, AUNIP, KLC1, PDIA2, HIGD1B, NISCH, MAL2, NAP1L5, RYR2, ANKIB1, PCDH18
Column: Table_1.XLS-S1_2_AD_MS_AMPAD_Ref_Lists-Unnamed_174
Caption: or High vs. Normal were combined as the DEGs for that brain region (see **Supplementary Table 1**)  Click here for additional data file

Genes (33): CSDC2, TTL, SYT4, GRP, FEZ2, SLC25A48, PNPLA6, CRY2, TENM1, SH2D3A, HEXIM1, TNFRSF10A, UNG, STRBP, ARPC5L, ATP6V1C1, NR1D2, LATS2, ENTPD4, MAT2A, DBI, MAD2L1, BRAP, RBPMS2, ACSL6, ARHGAP21, NEK10, DCAF5, ZBTB11, TCTN3, HIRA, AACS, TM6SF1
Column: Table_1.XLS-S1_2_AD_MS_AMPAD_Ref_Lists-Unnamed_175
Caption: or High vs. Normal were combined as the DEGs for that brain region (see **Supplementary Table 1**)  Click here for additional data file

Genes (31): MECR, ACTN2, SEMA6D, TM2D2, TBX6, CPLX2, PJA1, EZR, MAP3K10, TUSC3, RASGRF1, FOXN3, BOK, A4GALT, SIDT1, RAB6B, NPAS3, TMEM59L, NECAP1, SET, FNBP1, THOC7, EFR3B, RALYL, EGFR, S1PR1, RANBP2, PHB1, MCM6, CREBL2, NDUFA13
Column: Table_1.XLS-S1_2_AD_MS_AMPAD_Ref_Lists-Unnamed_176
Caption: or High vs. Normal were combined as the DEGs for that brain region (see **Supplementary Table 1**)  Click here for additional data file

Genes (33): EMP1, ILK, ERLEC1, SLC9A7, ATP8A2, SET, PI4KA, NUFIP2, TRIM45, NASP, MICALL2, PCSK1, ZNF550, S100A6, RBM17, ZFP36L2, ATP6AP2, OTUD1, LDLRAD3, SPINK8, SIPA1L1, TUBB2A, UBE2H, CYP2E1, DNM1L, MYL12A, ITGB4, BEAN1, VTN, SECISBP2L, NDRG4, PPEF1, ACP2
Column: Table_1.XLS-S1_2_AD_MS_AMPAD_Ref_Lists-Unnamed_177
Caption: or High vs. Normal were combined as the DEGs for that brain region (see **Supplementary Table 1**)  Click here for additional data file

Genes (31): CELF2, MARCKS, DPH1, TUBA1B, EGLN1, HIPK2, C4B, COPG1, RAB40C, NREP, SP100, PTPRR, TBX3, GPR61, PTMS, POP4, ZCCHC2, FPGS, IFT140, TMEM198, CHML, WTAP, B4GALT6, SOX9, TRIM54, EPDR1, COQ3, YWHAZ, OTUD3, KCNN3, PLTP
Column: Table_1.XLS-S1_2_AD_MS_AMPAD_Ref_Lists-Unnamed_178
Caption: or High vs. Normal were combined as the DEGs for that brain region (see **Supplementary Table 1**)  Click here for additional data file

Genes (33): PPIG, UBXN7, MRPS27, PTGS2, CAMK4, EFNB3, HOMER3, PCDH9, LIFR, NLRX1, SWAP70, VWA5B2, CD200, BGN, CAB39L, FGR, CNOT7, KIAA0513, VMA22, SLC25A51, BPTF, PPIH, PRKCG, COPA, SNRNP48, CAB39, SPTLC1, RAB11A, ADAT2, SERTM1, HIGD1B, CRTAP, EIF2B1
Column: Table_1.XLS-S1_2_AD_MS_AMPAD_Ref_Lists-Unnamed_179
Caption: or High vs. Normal were combined as the DEGs for that brain region (see **Supplementary Table 1**)  Click here for additional data file

Genes (33): ZC3H15, MCM8, CD44, PCYOX1, RNF115, IMMT, IRF1, EPS8, B9D1, PRKX, PCDHGC5, HEXIM1, PLK5, PRKCE, RAB11A, SVEP1, SFRP2, EIF1, NAP1L5, HARS2, TIMP3, TM9SF3, SFT2D2, RIN1, MKNK1, SLC35A1, DNAJC30, AK5, NTNG1, FBLN7, PSMG3, DTX1, GLG1
Column: Table_1.XLS-S1_2_AD_MS_AMPAD_Ref_Lists-Unnamed_180
Caption: or High vs. Normal were combined as the DEGs for that brain region (see **Supplementary Table 1**)  Click here for additional data file

Genes (32): RPGRIP1L, IFT57, PABPN1, ATP6V1G2, KCNJ3, HIGD1B, PFKP, HSPB7, AQP11, GNB1, FREM1, PRKCI, CEP164, PTPN4, CREBL2, SLC6A17, DYNC1I1, CFI, GYPC, CLMN, BTBD10, TOPORS, HIPK1, PEX16, FAM169A, SLN, CXCL1, KANSL1, AIG1, DCUN1D1, ATP6V1E1, TRPT1
Column: Table_1.XLS-S1_2_AD_MS_AMPAD_Ref_Lists-Unnamed_181
Caption: or High vs. Normal were combined as the DEGs for that brain region (see **Supplementary Table 1**)  Click here for additional data file

Genes (33): POLD1, GNAI1, LRRC42, VTN, RABGAP1L, ARHGEF9, UTRN, GAB1, PSMB2, SLC20A1, PFKFB3, ZNF354C, CARD8, VAX1, UQCRC2, PDZD8, LY6H, RBM17, CHRM1, ZNF281, FAM81A, USP5, PDE8B, COMMD3, RSF1, SPTBN1, EIF2S3, LYRM9, MAPRE3, IKZF1, ATP6V1E1, HSPB3, DYNC1LI2
Column: Table_1.XLS-S1_2_AD_MS_AMPAD_Ref_Lists-Unnamed_182
Caption: or High vs. Normal were combined as the DEGs for that brain region (see **Supplementary Table 1**)  Click here for additional data file

Genes (32): SCG3, NPC2, RPS27, CDH23, KIF7, TBC1D1, DNAAF11, GTF2H5, NSMCE1, TAF4, FOXO1, POLDIP3, SEPHS2, SLC4A7, ARHGEF7, HSPD1, UNC119B, DIRAS1, RIN2, MSTO1, PRKCI, GP1BB, PLEKHB2, CCER2, FBXO45, RBP4, TNFRSF1B, GSTA4, NASP, INPP5J, FHL2, RRAD
Column: Table_1.XLS-S1_2_AD_MS_AMPAD_Ref_Lists-Unnamed_183
Caption: or High vs. Normal were combined as the DEGs for that brain region (see **Supplementary Table 1**)  Click here for additional data file

Genes (31): PPIA, SRSF11, TEP1, IFT122, GLS, DDR2, OLFM3, ITSN1, SEH1L, NCALD, GOSR1, EXTL1, UGP2, TNFRSF10A, CRELD2, CD47, NGRN, ARHGEF40, CSF1, CHCHD10, LYRM1, CD53, NFKB1, CCNY, RASSF7, OTOGL, SLC5A3, AMPD2, EGLN1, SLC35F4, UBE2L3
Column: Table_1.XLS-S1_2_AD_MS_AMPAD_Ref_Lists-Unnamed_184
Caption: or High vs. Normal were combined as the DEGs for that brain region (see **Supplementary Table 1**)  Click here for additional data file

Genes (32): IRAK1, PTPRN2, RPAP3, YPEL4, NRN1, SH3BP5, COL8A1, SWAP70, ADAM32, RUFY1, NRG3, RABGAP1, PXDC1, HSP90AA1, MARCKS, ADCY9, PDP1, PDE4A, PIGQ, TLN1, PKN2, EXOSC7, BRCC3, TSPAN7, FAM174A, SLC25A40, KDM2A, PIP5K1B, RNASE6, TCF4, ENC1, LTBP1
Column: Table_1.XLS-S1_2_AD_MS_AMPAD_Ref_Lists-Unnamed_185
Caption: or High vs. Normal were combined as the DEGs for that brain region (see **Supplementary Table 1**)  Click here for additional data file

Genes (33): MYT1L, CLMN, GPR155, ACOT7, DLG5, SLC17A9, INTU, SNCG, KIF13A, GABRA2, ABCA10, NEK4, SYNPO, SDAD1, SPOPL, SPIN1, CSF1, ICAM5, PAK1, MROH7, DYNC1LI2, PDZD7, EID2B, SVOP, CNPY2, LYVE1, PPP1R37, SCARB2, TMTC2, SNX33, CLDN5, PLXNC1, STX10
Column: Table_1.XLS-S1_2_AD_MS_AMPAD_Ref_Lists-Unnamed_186
Caption: or High vs. Normal were combined as the DEGs for that brain region (see **Supplementary Table 1**)  Click here for additional data file

Genes (32): GAB1, TAF9B, SYT13, TMEM209, SDHAF1, SPRYD7, HABP4, SYT1, GLB1, WSB1, NOS1AP, RABGAP1L, LAPTM4B, ADAM32, SYN1, CANT1, OSBPL11, WNK1, ZRANB2, SLC4A2, FAM81A, BTG1, KLHDC4, A4GALT, MED14, BBX, MACROD2, ZNF483, KIF5A, FLT1, CDH3, STK39
Column: Table_1.XLS-S1_2_AD_MS_AMPAD_Ref_Lists-Unnamed_187
Caption: or High vs. Normal were combined as the DEGs for that brain region (see **Supplementary Table 1**)  Click here for additional data file

Genes (32): KCNA2, NRGN, CYP2E1, TOB1, EMC1, CHMP5, SPN, PXDC1, POLDIP3, KCNQ3, PTPRR, SSH2, FBXO2, CPSF2, DYNLT3, ADAM23, ANKMY2, ARHGAP29, CREB5, GPRASP2, GAP43, PCCB, MORN4, SLC4A4, CCS, BNIP3L, SPDYE3, BEX4, RORA, RAB29, ZNF768, NAPB
Column: Table_1.XLS-S1_2_AD_MS_AMPAD_Ref_Lists-Unnamed_188
Caption: or High vs. Normal were combined as the DEGs for that brain region (see **Supplementary Table 1**)  Click here for additional data file

Genes (32): RGS4, PTK2B, RBM12B, RAMP1, SLC12A7, KIAA0753, GRAMD1B, CHCHD6, NKTR, GABRA1, BEX5, RBPJ, OGDHL, SPRED3, IDS, KIF13A, RAB2A, ABR, DUSP6, ELK4, BDNF, ZNF727, PTRH1, DNAH1, HDAC1, MS4A14, MIER1, NGEF, PNMA2, DTNA, ZBTB1, CCDC85B
Column: Table_1.XLS-S1_2_AD_MS_AMPAD_Ref_Lists-Unnamed_189
Caption: or High vs. Normal were combined as the DEGs for that brain region (see **Supplementary Table 1**)  Click here for additional data file

Genes (32): PRMT8, SPTBN2, TBCK, DRG1, CCDC184, PTPRF, ARHGDIA, C1QTNF5, PDE4A, ABCA1, CPLX1, LEPROT, ARK2C, OLFM1, ARPC5L, FMOD, USP11, ELF1, SZRD1, TGFBR3, PLEKHA4, PTCD3, DOCK11, PTRHD1, BEX2, CLEC2B, RPH3A, AK3, LPXN, SEZ6L2, SLC35E3, CXCR4
Column: Table_1.XLS-S1_2_AD_MS_AMPAD_Ref_Lists-Unnamed_190
Caption: or High vs. Normal were combined as the DEGs for that brain region (see **Supplementary Table 1**)  Click here for additional data file

Genes (31): HPX, TMEM70, PEDS1-UBE2V1, OSMR, PTN, LPAR4, SYNJ2, CLDN15, GRIN2A, DYRK4, ASB2, CGREF1, ANGPT1, RGS7, POU3F3, RAB3C, MAGIX, ATP1B1, CCDC136, TEAD4, ZNF397, ZNF358, PSMC1, RUNDC3A, TAC1, MTBP, XYLT2, DLL4, TMBIM6, BICD2, DUT
Column: Table_1.XLS-S1_2_AD_MS_AMPAD_Ref_Lists-Unnamed_191
Caption: or High vs. Normal were combined as the DEGs for that brain region (see **Supplementary Table 1**)  Click here for additional data file

Genes (32): CEP41, UBE2V1, RNF13, LBH, TMTC4, IRAK1, NEDD4L, UBE2H, CCT4, SH3TC1, PLCB1, TBR1, ATP6AP2, BTBD2, PSPC1, ITPRIPL2, MTG1, WIZ, VSTM5, ATP6V1B2, LTN1, SYTL3, DZIP3, CPEB4, ATXN10, DUSP6, STXBP1, SLC35B4, ELK1, GSK3B, SOCS4, ACTB
Column: Table_1.XLS-S1_2_AD_MS_AMPAD_Ref_Lists-Unnamed_192
Caption: or High vs. Normal were combined as the DEGs for that brain region (see **Supplementary Table 1**)  Click here for additional data file

Genes (32): ACTN2, BRD2, SLC25A36, DLL4, EEIG2, HIVEP2, HABP4, OCIAD1, NTN4, AQP9, HES4, UCHL1, DIS3L2, RANBP3L, IQGAP3, USP47, PNMA2, EMILIN1, NAV1, KCNJ16, TAGLN3, GPM6B, MMRN1, TUBA4A, NR1D2, ITPRIPL1, GPR158, LIN37, ATN1, CASC3, ITPKB, RALY
Column: Table_1.XLS-S1_2_AD_MS_AMPAD_Ref_Lists-Unnamed_193
Caption: or High vs. Normal were combined as the DEGs for that brain region (see **Supplementary Table 1**)  Click here for additional data file

Genes (32): NECAP1, MSX2, ACAD9, PIP4K2A, AIFM3, CPM, MYLK, EPS8, KCNC1, VSNL1, LRP4, LTN1, KLF9, TMEM169, POLL, EPB41L2, BEX2, LYRM9, GTF2I, ANAPC1, COX18, PA2G4, PCNX2, DRP2, TRIM45, CACNA1E, LRRC4B, SESTD1, HLF, TTC3, EXPH5, ZNF138
Column: Table_1.XLS-S1_2_AD_MS_AMPAD_Ref_Lists-Unnamed_194
Caption: or High vs. Normal were combined as the DEGs for that brain region (see **Supplementary Table 1**)  Click here for additional data file

Genes (32): ARPP19, B4GALNT1, CRB2, TIGD1, PCDH11X, CCAR1, PCDHA1, RFX4, PAXBP1, TFEB, GPT2, PKIA, C5AR1, ZBTB1, CBR1, SLC4A4, KLHL35, CNTNAP2, CHRM2, MTPN, MLF2, EIF2AK2, NKTR, CCPG1, FGF13, SGTB, SKP1, POGK, INTU, TNNI3K, CYP2C8, CREBBP
Column: Table_1.XLS-S1_2_AD_MS_AMPAD_Ref_Lists-Unnamed_195
Caption: or High vs. Normal were combined as the DEGs for that brain region (see **Supplementary Table 1**)  Click here for additional data file

Genes (32): PPP1R14A, CDC123, SETD1A, TMLHE, NCS1, ATP6V1E1, SMARCA4, CCP110, STX1B, EIF2B3, DBF4B, SIRT1, DBI, GABBR2, NOS1AP, NUCKS1, KCNJ16, SYT13, TMEM106B, ASH1L, PCDHA10, AFAP1L2, NEMF, ITPA, ACTR2, BEND5, DLX1, PLEC, RGS7, TCAP, HVCN1, REPS2
Column: Table_1.XLS-S1_2_AD_MS_AMPAD_Ref_Lists-Unnamed_196
Caption: or High vs. Normal were combined as the DEGs for that brain region (see **Supplementary Table 1**)  Click here for additional data file

Genes (31): SYBU, BMPR1B, FNDC10, PSMC1, ABCB8, ADD1, COL26A1, UCP3, SIRT1, PAK4, UBE2V2, CCER2, PPP1R2, RPH3A, ADAMTS2, NIPBL, FRMPD2, CPNE6, TCEAL5, CPQ, SOX9, HPR, ZBTB20, ZNF24, PCDHA11, RNF19A, EEIG2, DTD1, TUSC3, TSPAN7, ATP6V1D
Column: Table_1.XLS-S1_2_AD_MS_AMPAD_Ref_Lists-Unnamed_197
Caption: or High vs. Normal were combined as the DEGs for that brain region (see **Supplementary Table 1**)  Click here for additional data file

Genes (31): SLC39A10, DGKZ, TMEM169, TRIM8, GOLM1, RAB14, CDH22, PSMG3, MUC1, MAP2, LRP2BP, XK, MYH10, BLTP3B, GPRIN3, B9D1, ZNF609, AEBP1, GOLGA8B, HSPA4, DYNC1LI2, GABRA5, UGCG, TRIM37, PAPOLA, COL8A2, ADAP1, NLRC5, PCDHA12, DCAF16, ENTREP2
Column: Table_1.XLS-S1_2_AD_MS_AMPAD_Ref_Lists-Unnamed_198
Caption: or High vs. Normal were combined as the DEGs for that brain region (see **Supplementary Table 1**)  Click here for additional data file

Genes (32): MTFMT, SRPX, SLC7A7, EMC9, NEMF, ULK4, NDUFA11, RGMA, DTNA, OXR1, TGFBR2, CFAP263, CAMKK2, DCX, NPY2R, SERHL2, RTN4RL1, ASNS, PHACTR2, UPP2, ACOT7, MED29, PRRX1, PCDHA13, SDF2L1, KCNB1, PAF1, TPX2, DLG2, LRRC8B, CEP19, UBE2D3
Column: Table_1.XLS-S1_2_AD_MS_AMPAD_Ref_Lists-Unnamed_199
Caption: or High vs. Normal were combined as the DEGs for that brain region (see **Supplementary Table 1**)  Click here for additional data file

Genes (32): PCYOX1L, ZNF664, S100A8, GALNTL6, VPS8, PNP, SLC25A27, CSF1, SESTD1, JMJD6, PTPN5, COL19A1, SV2A, PRKCB, LAMB1, FGD4, MYOT, OLR1, REV1, SRRM2, DHRS11, TMEM181, ACIN1, DCTPP1, ZBTB7B, SPEF2, INPP5F, CEP68, UBE2V2, CD99, PCDHA2, SLC9A6
Column: Table_1.XLS-S1_2_AD_MS_AMPAD_Ref_Lists-Unnamed_200
Caption: or High vs. Normal were combined as the DEGs for that brain region (see **Supplementary Table 1**)  Click here for additional data file

Genes (32): PAF1, ZBBX, BEX2, PCDHA3, GATC, TNS1, DDIT4L, VPS13A, HMGN1, TRA2A, FOXO1, LYRM7, AP2S1, RAPGEF2, RHBG, CD59, STAT1, ZCCHC14, RBPMS2, SCG5, PDHX, EPHA5, USP37, ZNF365, ATP6V1B2, GDF10, CHN1, MYO1C, ADORA3, GREB1L, FNBP1, LMO4
Column: Table_1.XLS-S1_2_AD_MS_AMPAD_Ref_Lists-Unnamed_201
Caption: or High vs. Normal were combined as the DEGs for that brain region (see **Supplementary Table 1**)  Click here for additional data file

Paper: PMC8675870 (part 7 of 8)
